Paper: PMC11260097 (part 2 of 2)
Gene lists read by software from the paper's tables and supplementary files (Rummagene). Names were converted to human gene symbols, whatever the organism studied; row order is not kept.

Column: pnas.2313370121.sd08.xlsx-MA_PC3M_siNT5_HS_H1_reproducibl-Gene_Name
Genes (1958): USP5 CACNA2D1 LRRC23 CCDC187 BOD1 NCK2 DNAH10 FOXE3 TPST2 SPR GPBP1 ERAP2 NYX KHDRBS1 COPA POC5 MTSS1 BCL10 WDR38 SNTG1 CLUH MAGI3 SMPD2 HSD11B1 CDYL PARK7 SEMA3E EMP1 CSMD2 TRPM8 ZNF395 SACS LRPPRC FBXO33 TRIAP1 MST1R ACSL3 FKBP7 CPEB3 CD5 TAGAP FASN CDH17 TRIM2 KDF1 SERP2 ANP32B KLHL25 NUDT12 GTPBP3 JARID2 ETS1 UBE2J1 SCFD1 TSPAN13 RBM25 MAP4K4 ABI3BP AASS HSPA1L AMOTL1 PKIB E2F3 NSUN3 SVIL LONRF2 CHRNA5 TEX53 ALX4 MAPKAPK2 HTR2B CACUL1 CD300H KICS2 SULT1C2 RTRAF TSHR SLC22A1 HOXB13 EGFR TAC4 C1orf226 ATP9A MPC1 VAV3 PPIAL4G PARD3 RHPN2 CDH13 ZNF875 SLC6A9 PRTFDC1 GTF2A1 RAPGEF4 NXT2 CUEDC1 UBR4 TLK2 FAT3 NUCB2 SUB1 KIAA1671 DSG3 TMEM130 HAND1 C6orf118 PPP1R15A ZNF169 CDKN3 SORBS1 CDH23 ZNF394 SOS1 ACACB TSPAN16 MOXD1 MNAT1 GMPR TCP11L2 KMT2C CPD PSAP NGB PDCD6IP EPHA5 CNKSR3 RAPGEF1 HMCN2 SERPINE2 ADGRL4 GLIS3 ANXA1 STRIP2 PDE4B RMND1 HEPHL1 DNAJC5B WDR83 SEPTIN11 PNMA8A ACAD10 PECAM1 ARHGEF7 CNNM2 PPID TRIT1 SLCO5A1 HSPB8 LYST USP26 PRKD2 CCT4 DYNLT2 SPRED2 TMEM233 NKAIN1 CTNNA3 BHLHA9 EFCAB7 TICRR KIF1A CSTA AGR3 AP1S3 SCARB2 CLIP2 GPR78 SERAC1 ITGB1BP1 SEMA3D TPP1 FBXO11 TEX26 LGALS3BP DPYSL2 QPCT ITGA6 LRBA RCN1 ZFYVE21 LRRFIP1 CSNK2A1 SH3KBP1 TAFA3 MYBPC1 LBR RPLP1 HSPA9 NKRF PHYH PMVK ASB17 MRRF CCDC185 LRRC17 PTPRK TTI1 BUB3 OAZ1 P2RY1 HERC1 SOCS1 PPM1B FBXW9 VSTM5 UBR5 ATXN7L3 NTAN1 MED29 MAPK10 GABARAPL1 SUCNR1 TEF VPS29 DIXDC1 IL1RAP LHX3 IPMK SPHK1 STAG2 RIN2 LDHD ATP6V1C2 AANAT TLL1 EIF4A2 DYSF NR2F2 LETM1 ANK2 TPT1 ASPH SNX9 ACVR2A FBXO44 FAM117A NACA2 PHTF1 SAMD8 SQOR GRID2 TMEM132A EFEMP1 DDX1 DNAJB1 CAPN2 EIF2AK2 GRHL2 RHOH MCHR1 METTL27 CAMK2D ADM NR3C2 QSOX1 HERC3 TMEM164 PHLDB1 PHF2 JPH4 CSGALNACT1 SPINK7 NIPAL3 PSD3 RAP2B PKD1L1 TEX46 EIF2B5 PRMT2 TRAF6 KCTD1 PKNOX1 PTPRO TRPS1 SAMTOR IFFO2 ST7 UQCR10 TMEM87B CSTF2T CLDN14 PRDM5 FNDC3A CCT6A NTRK2 ATP13A2 TANC1 LMAN1 WBP2 PNLDC1 CALCR NECAB1 SIX1 CACFD1 C1GALT1C1 JSRP1 SLC13A1 CFAP92 TEAD1 PPP2CA C2CD4A TNFSF10 MAPKAP1 COL28A1 SCML4 RAB40AL LDB2 HMOX1 RPE RPH3A HIVEP3 FRK TLCD4 AHCYL1 TMEM154 TPD52 JPH3 TM2D2 WIPF3 EPRS1 CRY1 DOCK11 ACVR1 AP1M1 E2F8 PRNP TRIM43 CHGB PNKP CHRNA2 SERPINA2 UBC TBC1D7 DNM3 FAM241B GRIFIN GARIN5A PRELID2 BCL2L1 GRHL1 LMBRD1 GNA11 GPR156 PXN MBL2 FOXP1 RPUSD2 WHRN PURG DNAJB2 ERLN MICB TIAM1 PCOLCE2 OR6J1 NEK7 SLFN5 GRXCR2 TNFRSF10A C12orf75 OPHN1 MRPS30 GRID1 UGT2B7 CGA PRG4 SH3RF1 OPA3 LNPEP TMCC1 CADPS2 CSRNP3 SPPL2A BDKRB1 CASP7 EGR3 SLC39A11 PARVB HAO2 ATL3 CENPL SOSTDC1 PPA2 CP SMLR1 SH3PXD2B ING5 RAPGEF2 AGPAT4 ABTB3 STAMBP ETNPPL SLC29A4 GPX8 ZCCHC2 PPP1R13L MYH9 UBE2E1 ABCA8 KCNK13 SAXO1 NUP155 ZFYVE9 NAA50 GDF15 CALHM4 MYLK4 EFNA5 MPZL1 EPB41 TAS1R2 SLC2A4RG TGM4 SPEN ZNF76 RFC4 ABTB1 SPATA6L VPS37D DEPTOR APEH METTL21A NECAP2 SKA1 INO80C PDE8A RIMS3 DDX47 SPTBN2 ELK4 CAP2 WNK1 LIAS MAP3K4 YWHAQ SERPINI2 ZC3H4 PRPF40B PRUNE2 KCTD11 MTCH1 IL34 HSPA1B OCIAD2 FGF1 TAB2 ARL14EPL GNA13 NABP1 RHOF ADNP2 ECI2 PWWP3A SP7 EIF2AK4 SUGT1 TCEAL9 IL4R SMIM10L2A FMNL2 SH3GL3 RFX2 CD2 RALY NDRG3 TMEM127 SLC2A9 CTBP2 AGAP3 ADAMTS15 ATOH1 KDM4E HIBCH PAPOLG SMG9 ADGRG6 BCL2L14 LPAR1 PDE7B CDK3 FNDC1 LRRTM3 LRGUK PDE3A TRAPPC9 PIK3R1 SLC28A1 TMPRSS9 TMEM65 TRMT5 SPTAN1 ANK3 SLC38A11 TM4SF1 EFR3A DISC1 PRDM2 CHD3 SLC1A3 LAP3 AOX1 CNGB3 GSG1 CDH12 INCA1 PLEKHA6 TAF1B ABLIM3 SMIM30 MAT2A PACRGL MRPS25 VCAN TCF7L2 CCDC88C LTAP1 FNDC3B MYO5C ADAMTS1 NT5E OLFM2 NDUFV2 TTC16 EYA1 UBE3C TRIM26 FRMD6 SCUBE3 STARD13 DGKE KPNA1 POLI ANKH USP44 ACTL7B FGF3 MRPS10 MAGIX CPNE3 SCN1A PRICKLE2 DYNC1I1 UGT8 DTX4 CCN1 ZFYVE28 PNPLA1 FOXK1 BATF3 RPH3AL GPC5 ZNF148 GREM2 GPR19 RNF169 PRRC2C ME1 ANKLE2 REP15 FAM151B SLF2 FCGR2A DOCK10 LRTM1 ADAMTS3 C5orf46 EBF3 GDNF SLC2A12 ATAD2B ACOXL RAP1GAP2 CD180 ATXN1 GATA5 SPINDOC KIAA0586 HTR2A PHEX TMEM267 SMAD1 SRD5A3 KCTD15 SLC35F3 CNIH3 PGLS MYO10 NDUFB4 ADAMTSL1 BAIAP3 CRYZ OGT POFUT3 OCA2 EFCAB11 CFAP97D1 DLC1 ABCC3 FAP USP3 FOS WDR72 TMEM131 SLC12A7 FCRL6 ROBO2 NUCB1 PRAC2 KLF9 PDK1 MBNL1 ZMAT4 MYOM3 RBM23 RDH14 ZNF804A SLC19A1 B3GNT7 ISL2 IQCN NMNAT2 PIK3CG MBOAT1 ACTC1 IER5 ATP6V1G1 PHF8 RAB39A NRBF2 HSP90AA1 ARB2A ARHGAP10 FAM47E MATCAP2 FAABTP TACR3 CNOT2 AP4B1 TSPAN5 DNAJC21 SLMAP TBC1D16 TMEM106B SLCO3A1 SPATS2L ADAMTS2 KANK1 LARP4 TSEN15 GAL3ST3 CSF2 TPBG PGK1 RBBP6 CNRIP1 C5orf47 TBC1D30 RPL29 PRRG1 HELZ VRK3 CELF5 ALPK3 GCM1 KAZALD1 CDC14C IL20RB FRMD1 TNFSF18 KCNJ15 ZSCAN31 ALOXE3 KCNN4 CA5B ATXN2 UBE2D3 PLEKHA5 CASP12 NFAT5 PRKAB1 TEDDM1 FKBP8 SRFBP1 PXDNL RHPN1 NGEF TMEM95 CYP27C1 SEMA4B SASH1 ARMCX4 ST3GAL6 UBE2V2 SNX3 SCN8A CDC5L SEPTIN10 FZD1 TRIO DNAH5 CHP1 DLX6 CLEC18B ATP6V1H MRPL33 PLEKHG7 TNC RAB27B LDHB ACOT11 AP5Z1 CAVIN2 ADCY7 EXOC7 ITGAV AKAP13 NID2 PDXK NUDC SPRED3 CCL28 STK38L SAMD4A USP13 TUBB3 RRAS MDM4 COLGALT1 SPP2 RUNX1 GMDS RAPGEF5 RAB36 VCF2 PRDX1 CHML KCNG3 LIMCH1 SPO11 CD226 IL22RA1 NCF4 DDX3X FADD VSNL1 EEF1AKMT1 ANKRD42 SRSF6 RFXAP TET2 GNPDA1 MINPP1 WDR13 ALDH8A1 ARHGEF37 MARK3 NDP COX18 SPMAP2L KHDRBS3 TAL2 MICALL1 GOLGA5 SCG2 ARHGEF16 ANKRD30A MAPK13 CPN1 GPATCH8 ADCY3 GPD2 BTC APLP2 ARL4C C8orf82 CERS6 LTBP1 MFHAS1 LRMDA C2CD2 PPP6R3 ABCC5 ENGASE SCML1 SLC25A37 MOCS1 SLC35F2 NRSN1 POLD1 GNB3 DSC3 KCNS1 BCAR1 MAP1B ZNF703 JMJD1C MREG FAM107A TRIM16 SLC39A14 CACNA1H STAC2 CR1L PROM2 COL21A1 AKAP6 RAB40A HS3ST1 OPRK1 SLBP PYGL NAIF1 ATP6V1C1 PRR13 LMTK2 MATR3 SAT1 CRMP1 UNC5D MOB1B PPIC C11orf96 ADGRV1 ARK2N TARS1 RBMS3 GBX2 RSRC2 NBL1 PMAIP1 AFAP1 MT2A HAO1 EWSR1 GPR151 LRRIQ1 TOM1L1 BORCS5 DNTTIP2 INIP GOLGA4 ITGB5 GINM1 C12orf42 TIAM2 RUSC2 CCDC57 CD82 TREH HYPK RNF180 PNOC MINAR1 LTN1 FBXL14 DCBLD2 BMS1 FAM20B IFRD1 CCT3 CDKL3 CLK4 PLXNC1 TP63 IDS IBSP GPN1 NTNG2 NOP58 DEGS1 VSIG1 MSANTD4 ABL1 ILF3 ABTB2 MR1 PTGER1 TTN HNMT FAM219A IQCJ POLQ ABCA13 SUSD1 AKAP1 HIPK2 IFNGR1 ATP6V1B2 PCBD1 ALDH1A2 PFKM ETV4 PCMT1 ZNF774 HSD17B14 USP22 KIF2A CRYAB UBXN11 MACF1 PTMS LYPLAL1 SUN5 COPS7A AFF3 ERN1 ZC3H7A METTL8 PHACTR3 ACER2 SIX5 KCNH8 TRIL ZSWIM6 KSR1 MTHFD1L CCDC117 ACO1 PMP22 BRI3 MRPL53 ASTN2 KLHL26 RPL38 EYA2 DNAJB4 THSD4 MARVELD1 ODF1 SH3BGRL3 BATF DSEL PLPPR5 CXCL8 CRYBA1 MB21D2 YEATS4 CFAP300 BLOC1S5 JUN PARD6B MBOAT2 SFT2D3 PPTC7 HSPA6 FEM1A MALT1 ASPN ST13 GDAP2 ACYP2 KCNK2 NFIL3 MSI2 TFB1M NEGR1 TM4SF18 SPTSSA INSC UCP3 SPINK14 GRK5 TBL1XR1 TMTC2 HSPA4L APAF1 RAI14 MEFV DMRTB1 CDKN2C SPHK2 LRP4 LAMC2 CREG2 PTK2 COL5A2 MOK ARHGAP18 CCDC179 IQCK ATF7IP BID CCDC93 DNAJA1 LY75-CD302 PGAM1 DNAL1 TACC1 PRDX6 RNF8 DHX29 PXDN NOP56 ZFP36L1 OLA1 CYP2R1 SLC25A16 AMIGO2 TMSB4X SLC16A4 RHBDD2 INSR PARD3B VRK2 HSPD1 EPHX1 EPHA3 MPG SPINK9 DNAJA4 ARID1B USP53 FOXN3 MT4 TENT5C KCNJ6 ASAP2 TMCO5A KLF6 CEP350 NTSR1 MMD TLE1 MPDZ AK4 CYB5A GALNTL5 MMP13 KLHL14 CEACAM21 ATP5MC3 SYTL5 CAV1 EVL SMURF1 PRKCA RIOX2 OFD1 MAP2 GBE1 HKDC1 SIAH2 SMPDL3A PMP2 MED13 GSK3B SLC25A10 HGFAC TSPYL4 GATA3 NOCT RUVBL2 CUL4A LIFR COL1A1 BRWD3 RAC1 KIF9 STMN4 SLC43A2 FILIP1L USH2A OXNAD1 LIPH NR5A2 BCAS1 USP47 SEL1L CCDC80 CD8B2 CAVIN4 SMARCA1 PRKD1 UBR2 MRGPRD GALNT2 EIF5 PTCHD4 ZNF747 SPATA12 ABHD3 TENT5A PTPDC1 GALR1 CLINT1 P4HA1 TMEM212 MFGE8 CALM2 BEND4 TUBB1 PI4K2B SKIL PGAM5 WIPF1 TENT4B BCL6 NR4A1 YWHAZ NKX2-6 NPNT STK40 NPAS2 CYP39A1 KCNMA1 FLYWCH1 HNRNPF HSPA8 PABPC4L MTRES1 HSPH1 NOP53 NKAIN3 EBPL PAMR1 ANKRD60 HOMER1 DYNC2I2 OTULIN FAR2 FBXO15 SUDS3 FAM133B FLVCR2 CTTN NPC1 NAT16 CREB3L1 GINS3 CABCOCO1 CD46 CSMD3 ARL8B MTAP CLDN12 TTC8 KIF21A GCOM1 SRP14 PTDSS2 INTS2 SAMD13 FAM184B RANGAP1 SHISAL1 ZNF706 MCFD2 MORC3 THUMPD3 HVCN1 CWH43 STXBP6 GTPBP1 UBE3D RNF149 ABHD4 MALSU1 IL36R CLDN24 CCT7 FBXO28 ATF3 ATPSCKMT TNFRSF8 DRAM1 SPIN3 RNF32 C4orf50 TRPM4 PLOD1 OSBPL1A ENOSF1 CIROZ ESR1 DIRAS3 EDN2 SCNN1B SMYD2 CTCF TMEM18 C8orf74 LYZL4 WHAMM FOXP2 FTL USP35 PPP2R1B SH3RF2 CELSR1 TRAM1 EVA1C SLC16A14 TMEM97 TNFRSF10D KLRG1 CACYBP IFNB1 OLFML2B DAZL APBA3 OGFOD3 PROX1 MSH2 LIMS1 FUT5 CCDC190 NECTIN1 SLC39A6 SBNO2 FOXH1 ITGB1 C10orf90 SPAG17 RAVER2 TBC1D31 PRKCE C19orf25 TCF3 FABP6 SCHIP1 SH2D4A NFKBIZ TSPYL2 COBL PLA2G4E PPP4R3C SPARCL1 ABHD2 SLC19A2 MSR1 GTF3C3 HNRNPU CLEC2L LRP1B KRIT1 PNRC2 NSD2 ANO6 CPEB4 TRA2B PLCD4 PXDC1 INPP5A PPL ZNF292 ARHGEF28 TCP1 NFIB FAM13A CMBL DUT ZFAND3 NPEPPS RBM43 PLOD2 PUM3 CENATAC TNS3 TNXB CAMTA1 MACROH2A1 BRF1 DAB2 COL11A1 MYH15 OAS1 EEF1A1 GAK NCOA4 TMEM263 MEPE SIX4 EEF1G CAPN8 TTC23 ARRDC2 FIGN SFRP1 PPP1R18 SEPTIN9 LAMP2 ARHGAP26 BCOR MYOM1 ACTR3 NCALD IRS1 HABP2 RBM3 TCIM STMN1 CYP26B1 FAM81A BAG2 WNT3 SYT8 TPTE GRB10 SLA PALLD PTP4A3 NUFIP2 CTC1 MUC5AC ANKAR NUDT9 TMEM200C RNF216 SLC5A3 ACTRT3 GSDMC LDLR ABR FBXW10B BCKDHB PID1 ARRDC3 AP4E1 NMD3 HSBP1L1 ABLIM1 MTDH FAM111B CLNS1A DAP CSNK1G3 MYLK PLAC1 SLC3A2 POU2F1 PRKAA1 NDST4 PDE4D B4GALNT4 NDST1 ANOS1 SIM2 EPB41L4B ICE2 GATA6 DEDD2 TAX1BP1 NANOS3 ARAF C15orf40 FGF16 NRROS SGIP1 KAT5 BMERB1 CMIP DCHS2 RP1L1 NR0B2 MGST2 ASCC1 SRPK2 TMC1 MS4A2 TATDN2 CAB39 PLB1 CCDC159 TGFBR2 SLC46A2 GPC6 RGL1 CACNB2 GALNT13 XPNPEP1 DTNBP1 ZNF354C GLIS2 P4HA2 NUFIP1 DOCK9 GSTA5 GLI3 ITPR2 VDAC1 KLF2 ARHGAP19 INSM1 PRDM1 STAT6 CSRP2 RPS6KA3 S100A10 NOX5 STRAP GOPC DARS1 DUSP1 SYT1 IGFL4 TRAF1 MEOX1 DEK RPA4 PEX11G DDX24 AGBL5 RAX KDM4B CD63 GNGT2 SDC3 CFAP91 LOXL1 NINL CAV3 LIMD2 PAQR3 TNFSF14 ACTN4 TRPV4 CBLB SORT1 CTPS2 IGF2BP1 GATD1 FKBP4 MRPL13 MTSS2 NSG2 TRAK1 C6orf132 SPIDR TMC7 MED4 FABP5 CASP14 OTOL1 PMS2 SPMIP3 AIPL1 MTRF1 ZBTB20 UBR1 LRP5 GLB1L3 RAP1A GBA3 ANXA10 RAD18 S100A11 CARD14 RAB4A FYB1 KDM5A GCLC CLU ARHGAP24 DHRS9 EPGN LIPG LOC400499 TIPE3 ZBTB43 LMBR1 CCT2 KLF4 PARP12 SELENOW SLC35F4 CHRNA1 DGKB SYBU LRRC70 RAB11FIP1 NPAS1 TTLL11 INPP4B BTBD16 APP NSMCE2 TENM3 INO80D CPNE8 RANBP3 ZNF618 PRKAG2 SCG5 MRPL1 EPCIP MCU LDB3 MCRS1 SPRED1 RALYL C12orf71 SMIM20 OSBPL6 FTCD FLT1 DOK6 BMP3 EPHA7 SERTAD1 DNAJB6 SRPX DHRS3 C4BPA SEC14L1 IRAK2 COL14A1 SELENOH JADE2 ELOVL5 ALK RPL24 MTPN ARRB1 EPS15L1 POT1 MBP OTUD1 MMP12 TBC1D2 AHSA1 TMEM200A CYP24A1 FXR1 BAZ2A POLD4 PRKAR2B YIPF1 FANCL HEMK2 QSER1 SBK3 NT5C2 NR2C1 BTBD2 OPA1 TOP1 CUX1 SLC12A2 GPR180 TEK SLC22A23 HMGB4 CDC6 TSPAN11 ZNF580 TOR1B KALRN CTNNBIP1 ZBTB7A DNAJC1 SYT7 IL4 CLIC2 STAT2 FZD2 ZBED3 ARHGAP17 ADAM17 PDE1C LINGO2 SCAND3 CCDC112 BCO2 ARHGAP29 PTOV1 ADCY9 IGLL5 CHORDC1 PDCD1LG2 DNAJB13 COPS7B NAP1L5 ECE1 MUC3A DICER1 CA12 PHF21B GRWD1 AZIN1 MAP10 KANSL1L BEND5 YWHAG ISYNA1 POLD2 GPT2 PLEKHF2 KLHL38 PLA2G3 L1TD1 TFPI COL9A1 MDGA2 NOTCH1 ERI1 ANXA3 CYP11B2 RBPJ CDH3 QTGAL TBX18 SLC7A8 BAIAP2L1 LRIG3 TYW5 LZTFL1 MTX2 SLC10A6 PAG1 UCHL1 FAM107B AK2 SOX9 EPS8 SYNE1 TAAR2 PLXNA4 SLC2A1 KPNA5 ITPRID2 TPD52L1 PRDM10 DLG1 EVA1A TCTN1 DEFB112 DMRT2 SLC7A5 KCNK10 CLSTN1 PHLDB2 KIAA0408 UQCRHL COA8 SATB2 ELFN2 PTPA STBD1 UBASH3B LDHAL6B PPM1L TTLL4 OPRM1 SHH MYO1E LRRC4C APCDD1L CT45A3 MBOAT7 EDN3 PLS1 BHLHE41 ZAN RNF19B SHOC1 MYL10 FMO4 DDIT4 RIMS1 ERBB4 SLC2A2 OTOS SNAP23 PALM2AKAP2 TNFSF4 HRH4 LRRC30 PIM1 LGALS3 QTMAN VGLL2 NAT10 BRS3 CLK1 NIM1K TMEM250 LAYN GSDME RNF43 ABCC1 IL38 SSH1 SLC5A12 GALK2 CASP8 F3 MAP3K6 ITPKA PTF1A BANF1 TRIB3 EXT1 PRAG1 EGFLAM S100A6 SLC35B4 AICDA GIMAP8 KIAA0040 ARHGEF4 SIPA1L1 ARHGEF12 ENKUR STS COL26A1 ADGRA2 CD34 SELENOI NDRG1 LYZL1 FSCB NCOR2 SYNE3 EHF TLR5 SMCO2 CASK MGAT5 FBXO27 ATP2C1 ANKRD37 CGGBP1 CWF19L2 KDM8 ZNF322 ZBTB35 ANKRD2 HOMER3 VAPA OAZ2 RPTOR CELF2 IRF2BP2 SENP3 FBXL18 GPIHBP1 CDC42EP3 LPAR3 MORC4 SLC16A7 NAV3 ARL14 CGAS MEX3D PCNX1 CLIC5 MCCC1 TOB1 TINAGL1 STIP1 C1orf105 KDM2A CENPU AZIN2 STEEP1 APBB2 TEX48 TUT7 ADGRF1 GREB1L PDGFB DFFA GNG7 OSBPL3 XPO1 DUSP2 ST14 SCYL3 PUS3 CCNO TEX14 SLC39A1 LPIN2 RAP1GDS1 TTLL5 CCT5 SLC1A2 KIRREL1 SYT2 STK39 HSP90AB1 NR2C2AP SAMD5 HRC RGS2 HHLA2 NCAPH2 FMN1 GBA1 GNA15 SMURF2 SLC9C2 NFATC1 DAPL1 TRMT112 KCNE4 GADD45B THBS2 USP45 GLTP LY86 LSM4 CBFA2T3 LMF1 MTA3 OSBP2 NTN5 TAF3 RTN1 ALG9 DLG2 PPP1R1C KIAA0513 NEDD4L PGM1 ZNF557 HAS2 DDR2 ZNF227 HNF1B TEKT3 EARS2 KLF5 ZIC4 ARHGEF3 SPMIP5 CADM2 MSN TEX2 MRPS23 PKHD1 RSPO2 TRAF3 PRMT3 CACNA1A LRFN5 NXN HMGB1 GJA1 STAM2 NECTIN3 CPAMD8 CKS2 TRIB1 ZNF664-RFLNA RFTN1 CACNG6 COQ8A MMP16 ITGA2 PRSS16 SETMAR ZBTB8B LRRC63 NKAIN2 LMAN2L PLAUR SAXO6 DNAJC7 MRFAP1L1 KCTD3 ZNF83 NEBL SLC60A1 BUB1 CSNK2A3 LETM2 PLET1 CFAP418 TRPC5OS HNRNPA2B1 ZNF852 PSMD10 RPIA TECRL CCDC88A BZW2 LAMB1 ISY1-RAB43 GAS7 RAB42 REDIC1 C17orf67 BMP6 SOD1 ETFB FOSL2 HSPB1 MUC13 HTR1F RFPL2 DSCAML1 UBE2QL1 EFHD1 CACNG2 DUSP5 SLC38A1 HIKESHI UQCC3 SMYD3 MTMR11 PNPO USP9X CCDC60 PLEKHG1 DCAF1 CLVS1 SLC30A8 TBPL2 RBFOX3 CDC42BPA PHLPP1 ADAM19 HSPA4 PTGES3 GBP3 CDKN2B E2F7 PRKCSH UBB TSHZ1 LRIF1 B3GNT5 UBXN2B AHR SLC22A16 ID3 TBC1D32 ARL4A TUBA1C AHCTF1 DAXX ARHGAP6 UBE2I CLCN6 PRIM2 SNRPA CCNG1 TNIP1 BAG3 COL4A5 UPP1 KCNQ2 RTL9 ANKMY2 DNMT3B SH3GL2 CFAP43 N4BP2L2 C1orf94 SGMS1 PDGFC FIG4 HPS1 ST6GAL1 MITD1 CLDN2 MLKL
